Paper: PMC11424408
Source: Rummagene, which extracts columns of genes from supplementary tables. Genes are given as human symbols even where the study used another organism, and not in the table's order.

Column: Table1.pdf-0-Unnamed_0
Genes (6): CHGA, GAPDH, LGR5, MKI67, MUC2, VIL1

Column: Table2.pdf-0-Unnamed_0
Genes (6): CHGA, GAPDH, KRT20, LGR5, LYZ, VIL1
